Source: Rummagene, which extracts columns of genes from supplementary tables. Genes are given as human symbols even where the study used another organism, and not in the table's order.

Genes (640): GABPA BCL10 CDK4 SPEG GGA2 ERCC4 FGF1 PBRM1 CFHR3 ITGB2 TTK RELA PACSIN1 GRB2 CDK6 HIC2 PRPF31 ACACA ANK1 ATP7A PRUNE2 PRELID1 THRA TH CTLA4 DDC RBP4 GLI1 PRDM1 DOCK6 TRIM9 CR1 DCC JAK1 POTEF PMS1 CCL7 FLNA HRAS ARAF PAXIP1 NF1 TNFSF18 HES1 ACTA2 PCBD2 VIM PIK3CB LDLRAP1 MASP2 ZSCAN16 DNM2 CST6 IRF3 SLFNL1 MED12 MAP2K5 ZNF664 BRIP1 PCDHB8 PLEKHA6 TRAP1 KMT2D CRABP2 HASPIN OXSM NTRK3 FBXW7 CTSL PLEK SPON2 RALYL THADA INPP4A RHOA HDAC3 CNOT9 H3C6 PCDHA4 MGAT1 CDKN1A SMAD4 MLH1 EGR3 BTNL3 HDAC1 NUF2 STAT3 AP5B1 RBM10 UQCRFS1 RBP2 B2M SUMO3 TICAM1 GAS2L3 GNAS ABCB1 ABCB6 SRP9 ECT2L PLXNB1 MPL PPFIA3 SHROOM4 PTK2B RHEB H4C12 CCND1 DOCK8 CAPNS1 TUBB2B KMT2A IQUB HSD17B10 IL18R1 MSH2 H2AJ AXIN1 ZNF484 PIK3CA TET2 DLX5 CDH1 PDGFRA DIS3 CFL1 FGFR4 ACLY TUBB2A PCBP1 ING2 PCDH15 CR1L ALOX15B RGS6 BRAF RAF1 COLEC11 RECQL POLI CACNA1E SETBP1 MYC SYT7 CASP8 TOPBP1 PMS2 MAGIX HLA-DQA1 ACOT4 SNRNP200 HBA2 PTCH1 STK24 ERCC2 C2 RBP7 TERT NEDD8 SMURF2 PTEN NGFR ALK ANXA6 PIM1 NME3 SRM BMAL1 ZNF443 CASP6 PSAP ATP4A MDFIC TNR COL3A1 APC NKX2-1 UNC5C HDAC8 UBE2E2 TGFBR2 TTC14 RAD50 CCT3 EPHB2 AMY2A DPP4 KDM6A GNA11 PIK3R1 DDR2 ATRX FGFR3 ZNF658 FAT1 PYGM RPS6KA3 GRIA2 FKBP14 DNMT3A TXNL4A SOX6 PARP1 ESR1 NEBL CYP2A6 EEF1A1 SH3GL1 H3C10 RGPD3 SRSF2 TP53 CARM1 MECOM GNAI3 CDKN1B RTL5 OXSR1 UNC79 EEF1G PDE11A ITPR2 DDX19A PTPN11 MMEL1 PARD3 CNTN2 FMNL3 H3C8 SORL1 PRLR STIM1 E2F5 PUM1 KDM5C PLEKHH2 LCMT1 RHCG MAP1B SALL3 IFIT1 FOXO1 GATA3 ZEB2 LILRB2 IDH2 TRIM24 DLC1 PPP2R1A MKI67 H2AC12 CTCF CSNK1G1 PRKCB LDB1 H2BC5 TCF3 ADSS1 ATP1A2 JAK2 TAF4B RBBP7 DPP6 GPT2 SPOP RIT1 CENPE CLASP1 TBK1 ZNF777 H4C13 HGFAC CSF1 RAB33B TET1 PTPRD CDK2 ABL1 RNF41 NOTCH1 CALM1 SDC3 KIFC1 RBM46 RYR2 IL7R KIAA0586 SNRPD3 PDGFRB NFE2L2 POLE POLH CRY1 INHBA H2BC13 SRC ADGRB2 ATP1A3 PECR TDRD7 DNMT3B APCS TIGD1 ASXL2 GATA1 H2BC3 SUPT5H PGR ATXN1 ERBIN CENPA TUBB4A EP300 CTCFL SLC25A4 XRCC2 ARHGAP32 TOX ITFG1 AMY1C TGFBI CREBBP LRRC55 EHMT1 FOXL2 H4C16 KLF4 H4C5 FBXO44 NMT1 RXRA SELE DDX39B TP53I3 RASA1 CAMK2D VHL MAP3K1 WRN SLC25A11 H1-2 AMY1A GOLGA2 SMARCA4 MNDA AKT2 SYT14 KRAS RAD54L IFNLR1 MCF2 TSC1 TUBA3D CASP1 PIWIL2 CUL5 SNAP29 TMPRSS11E MET CARD11 KLHL3 NEIL1 ARID1A RET PPP6C PLEKHH1 ASMT CD300C H3C3 H4C11 KRT5 ANKLE2 ARID1B BAP1 CDK9 KCNA3 NCKAP1L PDXP EPHA1 NTRK1 AKT3 ACE RAC1 H3C13 AKR7L EIF1AX MASP1 BRCA2 SDHB APOC1 ETS2 FGG CTSD BAX MATN3 UGP2 NRAS PTPRF ANKRD30B AURKA CIC PIK3R2 TSC2 TSG101 LGALS1 BCOR FLT3 ERBB4 CDKN2C CDK12 EPS15L1 KCNH5 TGFBR1 CAPN1 PCDHB13 GRM1 RUNX1 IL21R ROS1 H2AC8 CSF3 UVSSA SDR39U1 SETD2 AKT1 NONO DCLRE1B ANOS1 CPB2 KIT SF3B1 TF HNF1A LGALS9 USP5 RNF111 SH3GLB2 AIFM3 MRPL11 ITGA1 RB1 SNX17 ACAT1 SLC12A2 PPP3CA MDGA2 ITGA4 ADAM19 MEF2B BTK DOT1L COL22A1 CDK8 F7 MRPL3 NUP93 POR SOCS5 CLTCL1 USH1C IDH1 CACNA1B ZNF320 DNAJC6 ERBB3 DPYSL3 ZNF572 CLTC NDST3 ITGB1 MDM4 MYO10 GPAM KDR CDKN2A SSBP1 ELOB SOS1 SMAD3 MYOD1 NCS1 SYK DUSP8 RAB35 STK11 KDM4B EGFR GUCY1B1 HNRNPH2 FHL5 IGFBP3 RNF7 POLM SNRPN ZNF548 RABGAP1L POTEE MAP2K2 MYD88 RORC ADCY5 IGF1R AMT ARID2 ESYT2 THBS2 SDHC CRPPA ACVR1 FDX1 MAP2K4 APLP1 LRRC3B DCN DLG4 SIRT3 NF2 SMAD2 MTOR KPNB1 EIF4A2 F11R TEAD2 FOXA1 CAMK1 CIAO1 MAP2K1 ENPP6 TRPV1 CEP164 U2AF1 DICER1 CD81 SMG7 CFH H3-3A MLST8 PPIP5K2 TBL1XR1 H3C2 MZF1 SMO EPHB1 LCAT WDR75 PTP4A1 PTBP2 PTPN1 PACSIN3 PLG AHSA1 RPS6KB1 BRCA1 KIF1A C3 ZNF98 GNAQ IL6ST NCF1 PSMB3 FGFR2 EZH2 GCSH ZIC1 LDB2 FGFR1 NSD1 FLNB GLRX2 TCF21 FKBP5 SMARCC2 KEAP1 CTPS1 ASXL1 PIK3CD HLA-A PTPRT COPE IL13RA2 CHN2 ATM FANCA CHEK2 THRB S100A3 SLIT2 FLT1 JPH2 S100A2 SERPINB3 DDX3X H2BC9 VCL LHX6 PROCR SMC1A RBMS3 CTNNB1 SLC25A5 CAND1 ACP1 MSH6 AR FGF9 ITGAM CUL1 DUSP9 STARD5 SOX9 MYOM1 PTPRR BACH2 CCND3 CBL ECHDC3 RANBP6 MOB1B TRAF2 RAB30 KMT2C ERBB2 MKX GUCA1A AOC1 FOXP1 ETV6 PLK2 CABP1 S100A14 CDKN2B RPRD1B CASP7 PPM1D HDAC6 PPARG ACVR1B EIF2AK2 MAPK1
Column: NIHMS967904-supplement-6.csv--Supplementary_Table_4_Hotspot_mutations_in_known_oncogenes_and_tumor_suppressors

Paper: PMC6119118
